Paper: PMC13639810
Source: Rummagene, which extracts columns of genes from supplementary tables. Genes are given as human symbols even where the study used another organism, and not in the table's order.

Column: v1.xml-Table_4-Gene
Genes (13): TCF4, FOXG1, ZNF804A, PCCB, POU3F2, TRIM8, SETD1A, NLGN3, GNL3, DISC1, VPS45, NRXN1, OTUD7A
